Paper: PMC5285448
Source: Rummagene, which extracts columns of genes from supplementary tables. Genes are given as human symbols even where the study used another organism, and not in the table's order.

Column: NIHMS831184-supplement-5.xlsx-SE-gene_associations-external_gene_ids
Genes (651): AAAS ABCD3 ABHD10 ACBD4 ACO2 ACOT9 ACTN4 ADAM9 ADISSP AGPAT5 AHNAK AHNAK2 ALYREF AMZ2 ANAPC16 ANGEL1 ANKMY1 ANKRD10 ANKRD28 ANTKMT ANXA11 ANXA2 ANXA3 AP1AR AP1S1 AP1S3 AP3S1 APBB2 AREG ARF6 ARFRP1 ARHGAP12 ARHGAP18 ARHGAP27 ARHGAP29 ARHGDIA ARHGEF19 ARL4D ARMC7 ASB1 ASB6 ASB7 ASCC1 ASPH ASPSCR1 ATG101 ATG12 ATN1 ATOX1 ATP13A2 ATP5F1D ATP5PD ATP6AP1 ATP6AP2 ATP8B3 ATXN7L3B AUH AURKB AVL9 B3GAT3 B4GALT5 BBC3 BBS10 BCAR3 BCAS4 BCL2L1 BCL9L BLVRB BMP4 BOD1 BORCS6 BRIP1 BRME1 BTN2A1 C11orf68 C1QTNF6 C5orf34 CAMK2D CAMK2G CAPN2 CAPZA2 CAT CAV1 CAV2 CBX1 CC2D1A CCDC57 CCDC82 CCDC9 CCND1 CCNL1 CDC20 CDC25B CDC42BPG CDC42EP3 CDC42EP4 CDCA4 CDCP1 CDKN1B CDKN3 CEP170 CEP55 CEP68 CERS6 CFAP69 CFL1 CHTF18 CHTF8 CHTOP CIAO3 CIRBP CKS1B CLBA1 CLCN3 CLDN6 CMTM7 CNIH1 COIL COPB2 COX15 CRAT CSNK1D CTBP2 CTC1 CTR9 CTU1 CUEDC1 CUL3 CXCL2 DAXX DBP DCAF15 DCBLD2 DDIT4 DDX10 DEDD2 DENND5B DEPDC1 DHX16 DHX37 DIAPH1 DKK1 DNAJB1 DNAJB12 DNMBP DNTTIP1 DOLPP1 DPM2 DRAP1 DST DUSP28 DUSP4 DUSP5 DUSP6 DYNC2I1 DYNLT1 E2F2 E2F4 EBAG9 EEF1A1 EEF1D EEIG1 EFR3A EHBP1 EHBP1L1 EHD1 EIF3K EIF3L EIF4B ELMO3 ELOVL1 EMD EML3 ENTPD6 EPHA2 EPPK1 EPS8 ERAL1 ERCC1 EREG ERI1 ERRFI1 ESYT2 ETS2 EZR FADD FAM174C FAM234B FAM3C FAM81A FAT1 FBXL16 FGD6 FHL2 FHOD1 FIBP FLAD1 FLOT1 FLYWCH1 FLYWCH2 FOSL1 FRMD5 FRMD8 FTH1 G3BP1 GABARAPL1 GALK1 GCAT GCN1 GDF15 GDI1 GET3 GFUS GIPC1 GLG1 GMPR GNAI1 GNAI2 GPBP1 GRAMD2A GRINA GSDMD H1-0 H2AC15 H2AC6 H2BC15 H3C10 HAPSTR1 HAS3 HDAC3 HDAC4 HDGF HEXIM1 HEXIM2 HFE HMGA1 HMGA2 HMGXB3 HOXA1 HOXA7 HOXB7 HOXB9 HS3ST1 HSD17B8 HSPBP1 ID1 ID3 IER2 IER3 IER5L IGFBP6 INAFM1 INF2 IPO7 IRF2BPL IRS1 ISCA2 ISG20L2 ISYNA1 ITGA3 ITGA6 ITGB1 ITGB4 ITPRID2 IZUMO4 JADE2 JMJD8 JRKL JUNB JUND KBTBD2 KCMF1 KCNH3 KCNN4 KCTD1 KCTD2 KDF1 KDM6A KHDC4 KIF18A KITLG KLF14 KLF4 KLF5 KLHL9 KREMEN2 KRR1 KRT10 KRT8 LACC1 LAMTOR2 LARP6 LEKR1 LEMD1 LGALS3 LINS1 LMNA LRRC49 LSM10 LSM4 LSM5 LTBP3 LTBP4 LTBR LTO1 LYPLAL1 LYRM1 MAGOHB MALL MALT1 MAP3K11 MAP3K14 MAP4K2 MAPK1IP1L MARF1 MAST1 MATCAP1 MAVS MBNL1 MBNL2 MCRIP1 MCRS1 MDC1 MED13L MED19 MED29 MED8 MEGF8 MET METRN METTL15 METTL25B METTL26 METTL27 MFAP2 MFN2 MIDN MKKS MKLN1 MKNK2 MLLT10 MLST8 MOB3A MPP7 MPRIP MPZ MRPL24 MRPL48 MRPS10 MRPS22 MRPS23 MRPS30 MSRB3 MSX2 MT1E MT2A MTA2 MTHFD1L MTHFD2L MTHFSD MTUS1 MUS81 MYC MYG1 MYO1E N4BP2 NAB2 NACC1 NAP1L1 NAPRT NCOA3 NDE1 NDUFB7 NECTIN3 NEK1 NEMF NEMP1 NHSL3 NIP7 NR4A1 NR4A2 NRBF2 NSMCE2 NT5C NT5C2 NTSR1 OBSL1 OGFR OLA1 OSBP OSBPL3 P4HB PABPC4 PAF1 PAFAH1B3 PAIP1 PAK4 PALLD PAQR4 PARD6B PARK7 PARP10 PAX8 PCCA PCM1 PCNX3 PCYT2 PDE4B PDE7A PDGFB PDK2 PDP1 PFAS PFDN5 PFDN6 PGPEP1 PGS1 PHAF1 PHF5A PHLDA1 PIK3R1 PIP4K2A PKMYT1 PLAU PLCD3 PLEC PLOD1 PLOD3 PLSCR1 PLXNB2 PODNL1 POLR1E POLR1F PPP1CA PPP1R12C PPP1R13L PPP1R18 PPP3CA PPP6R2 PRCC PRDX2 PRDX6 PRKACB PRPF40B PRR19 PRSS22 PTMA PTP4A2 PTPA PTPN1 PTPN6 PTRH2 PXN PYCR3 PYGB RAB14 RAB25 RAB26 RAB6A RAD23B RAD51B RAD9A RANGAP1 RBCK1 RBM33 RECQL5 RELL2 RGL2 RHBDD1 RHOT2 RING1 RLIM RNASEH2A RNF141 ROM1 RPF1 RPLP0 RPS12 RPS16 RPS18 RPS6KB2 RPUSD1 RREB1 RRP15 RUNX1 RXRB S100A10 S100A11 S100A13 S100A16 S100A6 S100PBP SAMD4B SAP30BP SART1 SAV1 SCARB1 SCYL1 SDC4 SDCCAG8 SDHC SERTAD1 SERTAD2 SERTAD3 SETD1B SETD5 SFR1 SFXN1 SH2D4A SH3BP4 SH3RF1 SHKBP1 SIPA1L3 SLC16A3 SLC16A5 SLC17A5 SLC20A1 SLC26A2 SLC2A1 SLC38A2 SLC39A11 SLC39A7 SLC45A1 SLC7A5 SLK SMG9 SMNDC1 SMURF2 SMYD3 SNX11 SNX7 SOCS3 SOCS6 SOD1 SOX9 SP3 SPATA1 SPEN SPHK2 SPRING1 SPRY4 SPRYD3 SPSB2 SREBF1 SRGAP1 SSH1 SSH3 SSR2 ST6GALNAC4 STAT6 STC2 STEAP2 STK11IP STK40 STMN3 STN1 STX10 SYBU SYNGR1 SZT2 TANK TAPBP TBC1D20 TBL1XR1 TCF3 TCF7L2 TES TGFBR2 TGIF1 THAP10 THUMPD3 TIGD5 TIGD6 TLCD1 TM2D2 TMEM131 TMEM167A TMEM208 TMEM41B TMSB10 TNFRSF12A TNFRSF1A TNRC18 TOB2 TOP1 TPCN2 TPM4 TPX2 TRADD TRAF4 TRAF7 TRIB1 TRIB3 TRIM56 TRIR TRMT1 TRMT61B TRNAU1AP TRNP1 TSC22D1 TUBB TUBD1 TUBGCP6 TXNRD1 UBASH3B UBC UBE2C UBQLN4 UPK2 VASP VCPKMT VEZF1 VEZT VMP1 VPS52 VTA1 VTI1A WARS1 WASHC5 WDR24 WDR25 WDR43 WDR46 WDR90 WFDC3 WLS WNT16 WWTR1 XRCC4 YAP1 YARS1 YJU2B YWHAZ ZBTB38 ZBTB5 ZBTB7B ZC3H3 ZC3H7B ZDHHC6 ZFP36 ZFP36L1 ZFP64 ZNF180 ZNF217 ZNF33B ZNF526 ZNF778 ZNG1F ZNHIT1 ZSWIM4 ZSWIM7

Column: NIHMS831184-supplement-6.xlsx-Sheet1-ATF3
Genes (20): CBX3 CEBPB CTCF EGR1 ELF1 FOSL1 JUND MAX POLR2A RAD21 REST SIN3A SP1 SRF TCF7L2 TEAD4 USF1 YY1 ZBTB33 ZNF274

Column: NIHMS831184-supplement-2.xlsx-Binding_Sites-closeby_coding_genes
Genes (675): AAK1 ABCC4 ABHD10 ABI2 ABLIM1 ACAA2 ACAP2 ACTR3 ACTR5 ACYP2 ADA ADAR ADGRA3 ADGRG6 AFDN AGPS AGTPBP1 AHNAK AHR AK4 ALDH3A2 ALKBH3 AMOTL1 ANKH ANKRD10 ANKRD28 ANKRD46 ANKRD50 ANKS6 ANO6 ANXA2 ANXA3 ANXA5 AP1S3 APBB2 AREG ARF6 ARHGAP10 ARHGAP12 ARHGAP17 ARHGAP18 ARHGAP23 ARHGAP29 ARHGAP42 ARHGAP5 ARHGEF12 ARHGEF3 ARID5B ARK2C ARL4A ARPC2 ARRDC3 ARTN ASNSD1 ASPH ATF1 ATG101 ATG14 ATIC ATL2 ATP2B1 ATP8B1 ATP9A ATXN7L1 B4GALT5 BAZ2B BCAR1 BCAR3 BCL2L11 BDP1 BICD1 BMP4 BTC BTG1 BTRC C1GALT1 CAB39 CACUL1 CALCOCO1 CALHM2 CAMK1D CAPZA2 CAPZB CAST CASTOR1 CAT CBX4 CCDC150 CCDC28A CCDC61 CCDC71L CCN1 CCNB2 CCNY CCSER2 CD2AP CD44 CD9 CDC27 CDC42BPA CDC42EP3 CDC42SE2 CDCP1 CDK6 CDYL CEBPD CEMIP2 CENPU CEP112 CEP162 CEP20 CEP41 CEP55 CHCHD6 CHD2 CHMP6 CHRAC1 CHST15 CHST3 CLASP1 CLCN5 CLDN23 CLYBL CMSS1 CMTM7 CMTM8 CMTR2 CNKSR3 CNTNAP3 COA1 COBL COG6 COQ2 COX7A2L CRIM1 CST3 CTBP2 CTDSPL CTNNB1 CTPS1 CTR9 CTTNBP2NL CUL3 CXADR CYP26B1 CYRIB DAAM1 DCBLD2 DCP1B DCTN6 DDAH1 DDX60L DENND5B DEPDC1 DGKH DGKZ DHRS12 DHX30 DIAPH1 DICER1 DIP2B DIPK1A DKK1 DLG1 DMXL2 DNAJC13 DNMBP DPY19L1 DSE DSG2 DST DYNC2LI1 DYNLRB1 DYRK2 E2F7 EDEM3 EDRF1 EFHD2 EFR3A EGFR EHD4 ELP3 ENAH EPS8 ERBIN ERCC4 EREG ERI1 ERICH1 ERN1 ERRFI1 ETFA EXOC6 EXOSC2 EXT1 EXTL3 EZH2 EZR F2RL1 F3 FABP5 FAHD2A FAM114A1 FAM168A FAT1 FBXL2 FBXO7 FBXW11 FBXW8 FCHO2 FERMT2 FEZ2 FHIP1A FHIP2A FHIT FIGNL1 FLNB FNDC3B FOXJ3 FOXN3 FOXO3 FRA10AC1 FRMD5 FRYL FUT8 FZD6 GADD45A GALNT2 GALNT7 GAS6 GATA2 GBE1 GDA GEM GLRX5 GNA13 GNG12 GNG7 GOLGA8B GOLIM4 GPBP1 GRAMD2B GRAMD4 GRB10 GRHL1 GRK3 GSE1 GTF2A2 GTF2F2 GULP1 H6PD HAUS8 HBP1 HDAC2 HEATR6 HEBP2 HHAT HIF1AN HIVEP3 HMGA2 HMGB1 HMGCR HNRNPA0 HPCAL1 HRH1 HS3ST1 IBTK ID2 IFRD1 IGF1R IGF2BP2 INO80C INSIG2 INSR IQCJ-SCHIP1 ITGA2 ITGA6 ITGB1 ITGB5 ITGB8 ITPKB ITPRID2 JCAD JHY JMJD1C JMY JUN KANSL1L KATNAL1 KCTD1 KDM5C KICS2 KIF1B KIF21A KLF2 KLF5 KLF6 KLHL42 KLK10 KMT2E KREMEN1 L3MBTL3 LAMC1 LAMTOR5 LAPTM4B LBR LCOR LGALSL LIMS1 LIPA LITAF LONP2 LPCAT2 LPIN1 LRP8 LRRC1 LRRC8D LUZP1 LZTFL1 MAGI1 MAGI3 MALL MALSU1 MALT1 MAN1A1 MAP3K14 MAP4 MAPKAP1 MAST2 MBD1 MBD2 MBNL2 MBOAT1 MBP MCCC2 MDFIC MEAK7 MEF2C MEIS2 MET MGST1 MGST2 MID1 MIOS MKLN1 MKS1 MMD MPP7 MPRIP MRPL1 MRPL16 MRPL39 MRPS10 MRPS30 MRTFA MSANTD4 MSI2 MSRA MSX1 MTAP MTUS1 MYBBP1A MYBL1 MYC MYEOV MYLIP MYO10 MYO1B N4BP1 NAMPT NAV1 NCOA2 NDUFS5 NDUFV2 NECTIN3 NEDD4 NEK6 NGEF NMT2 NOL10 NOL11 NOL6 NOTCH2 NPC1 NR2F2 NR3C1 NR6A1 NRF1 NSMCE3 NT5DC1 NT5E NUAK1 NUDT9 ODAD2 OSBPL3 OSBPL9 OSER1 OTUD3 OTUD6B OXR1 PABPC1 PACSIN2 PALLD PALM2AKAP2 PALS1 PAM PANX1 PAQR8 PARP14 PARVA PBK PCSK5 PDCD4 PDE4B PDE8A PDGFC PDIA5 PDLIM1 PDP1 PDSS1 PERP PFDN1 PFDN4 PFKFB3 PFKP PGK1 PGM1 PHLDA1 PHLDB2 PIK3CB PISD PITRM1 PKP2 PLCXD2 PLEKHA1 PLEKHG3 PLPP1 PLPP3 PLRG1 PLSCR1 PMAIP1 PODXL POFUT2 PPARG PPM1B PPM1L PPP1R3B PPP2CB PPP2R5C PPP2R5E PPP3R1 PPP5C PREP PRKAB1 PRKACB PRKCH PRRC2C PSMB7 PTK2 PTP4A1 PTPN1 PTPN14 PTPRG PTS PVR RAB10 RAB31 RAD23B RAD54B RALGDS RALGPS2 RALY RANBP9 RAP1A RAP2B RAPH1 RARS1 RASA1 RASAL2 RB1CC1 RBBP8 RBM27 RDX RELL1 RERE RHEB RHOB RIC1 RIN3 RMP64 RNF11 RNF138 RNF149 RNF216 RNF220 ROCK1 RPL27A RPL31 RPS23 RPS6KC1 RPTOR RRP15 RTN4 RTTN RUNX1 RYK S100A11 SACK1B SAMD13 SCYL3 SDHB SEC14L1 SEC61G SEPTIN9 SERGEF SERINC5 SERPINE2 SETD5 SFR1 SFSWAP SFT2D2 SFXN1 SH3BP4 SH3KBP1 SH3RF1 SHB SHROOM3 SHTN1 SIM2 SIPA1L3 SLC12A2 SLC19A2 SLC25A51 SLC2A1 SLC35F2 SLC35F3 SLC37A1 SLC38A2 SLC4A3 SLC4A7 SLC60A2 SLC66A3 SLC6A6 SLC7A1 SLMAP SMAD3 SMARCAL1 SMOX SMURF2 SNRPF SNX9 SOCS6 SOD2 SOX9 SPATA13 SPATS2L SPECC1L SPEN SPIDR SPIN1 SPRED2 SPRY4 SPTBN1 SRI SRPK2 STK24 STK3 STK33 STK39 STMP1 STPG1 STX16 STX17 STX7 SUSD6 SVIL SYNJ2 SYT1 TAB2 TANGO6 TANK TASOR TAX1BP1 TBC1D19 TBC1D9 TCF7L2 TEAD1 TEAD2 TEAD3 TES TGFA TGFBR2 THOC1 THRB TIPRL TJP1 TMEM131L TMEM51 TMEM64 TMEM87B TMOD3 TMTC2 TNFAIP8 TNIK TNRC6A TOMM7 TOP1 TOX2 TPBG TPT1 TRAF3 TRERF1 TRIB1 TRIB2 TRIM44 TRIM8 TRIO TRMT2B TRRAP TSC22D2 TSEN2 TSPAN14 TSPAN18 TTC32 TTC33 TTC39C TTLL12 TUT4 U2AF1 UACA UBE2E1 UBE2H UGP2 USP25 USP3 USP46 VANGL1 VAPA VRK2 WASL WDFY2 WDR75 WFS1 WHAMM WIPI1 WNT9A WSB1 WWTR1 YAP1 YPEL5 YTHDC2 YWHAZ ZBTB10 ZBTB20 ZBTB33 ZC3H12C ZCCHC2 ZCCHC9 ZDHHC14 ZDHHC20 ZEB1 ZFAND3 ZFAT ZFHX3 ZFP36L1 ZFP36L2 ZHX2 ZNF280D ZNF281 ZNF395 ZNF462 ZNF488 ZNF518B ZNF782 ZSCAN25

Column: NIHMS831184-supplement-2.xlsx-Binding_Sites-associated_gene_RNA-seq_fold_change
Genes (1642): A1CF AADAC AAK1 ABCA9 ABCC1 ABCC11 ABCC2 ABCC3 ABCC4 ABCD2 ABHD2 ABHD5 ABI2 ABL1 ABL2 ABLIM1 ABLIM2 ABR ABTB2 ACADM ACAP2 ACOXL ACSL1 ACSL5 ACTN4 ACTR3 ACTR3B ACTR5 ADA ADAM10 ADAM17 ADAM28 ADAM32 ADAM9 ADAMTS14 ADARB1 ADCK1 ADD1 ADGRA3 ADGRF1 ADGRG6 ADK ADORA2B ADSS2 AFAP1L2 AFDN AFF1 AGAP1 AGPS AGTPBP1 AHNAK AHR AJUBA AK4 AKAP7 AKR1E2 ALDH1A2 ALDH3A2 ALDH8A1 ALG14 AMN1 AMOTL1 ANAPC13 ANK1 ANK2 ANK3 ANKH ANKIB1 ANKRD10 ANKRD13C ANKRD22 ANKRD28 ANKRD29 ANKRD31 ANKRD46 ANKRD50 ANKS6 ANO4 ANO6 ANTXR1 ANXA1 ANXA11 ANXA2 ANXA3 ANXA4 ANXA5 ANXA8L1 AOPEP AP1B1 AP1S3 AP3S1 AP4S1 APBB2 APOL6 APP AREG ARFGEF2 ARHGAP10 ARHGAP12 ARHGAP17 ARHGAP23 ARHGAP24 ARHGAP26 ARHGAP27 ARHGAP29 ARHGAP32 ARHGAP42 ARHGAP5 ARHGEF12 ARHGEF3 ARHGEF4 ARID4B ARID5A ARID5B ARK2C ARK2N ARL14 ARL4A ARL4C ARL5B ARL8B ARMH3 ARRDC1 ARRDC3 ARSB ARSG ARSJ ASAP1 ASAP2 ASB7 ASNSD1 ASPH ASTN2 ATF1 ATF7 ATG10 ATG14 ATG5 ATL2 ATOX1 ATP6V0A1 ATP6V1H ATP8B1 ATP8B4 ATP9A ATP9B ATXN1 ATXN7L1 ATXN7L3B AUH AVL9 AXIN2 AXL AZIN1 B3GALT5 B4GALT1 B4GALT5 B4GALT6 BABAM2 BACH2 BAG3 BANK1 BANP BAZ2B BCAR3 BCAS3 BCL2L13 BCL2L15 BCL9L BDP1 BEND6 BEST1 BFSP1 BICD1 BICDL1 BLID BMERB1 BMI1 BMP1 BMP4 BMP7 BRIP1 BRIX1 BTBD1 BTBD9 BTC BTD BTG1 BTRC C11orf91 C12orf60 C12orf75 C17orf67 C1GALT1 C1orf116 C2CD3 C3orf62 C6orf132 C9 CAB39 CABLES1 CACNA1A CACNB2 CACNB4 CACUL1 CALB2 CALCB CALD1 CALHM2 CAMK1D CAMK2D CAMK2G CAMKMT CAMTA1 CAPRIN1 CAPRIN2 CAPS2 CAPZB CASS4 CAST CATSPERT CAV2 CBL CBX6 CCDC141 CCDC144A CCDC146 CCDC148 CCDC150 CCDC3 CCDC50 CCDC71L CCDC73 CCDC81 CCDC85C CCDC9 CCN6 CCNG2 CCNY CCNYL1 CCR4 CCSER1 CCSER2 CCT6A CD109 CD2AP CD44 CD58 CD83 CD9 CDC14B CDC27 CDC42BPA CDC42EP3 CDC42EP4 CDC42SE2 CDC73 CDCA4 CDCP1 CDH1 CDK14 CDK19 CDK6 CDK7 CDKAL1 CDKN3 CDYL CEBPB CELSR1 CEMIP2 CENATAC CENPH CEP112 CEP162 CEP44 CEP85L CFAP97 CFDP1 CFL2 CFLAR CGN CHCHD3 CHCHD6 CHD2 CHRNA9 CHST11 CHST15 CHST3 CILK1 CIMIP5 CIPC CIRBP CIT CITED2 CKLF-CMTM1 CLASP1 CLCN3 CLCN5 CLDN1 CLDN11 CLDN2 CLDN23 CLINT1 CLIP1 CLIP2 CLMB CLMN CLN8 CLOCK CLU CLYBL CMIP CMSS1 CMTM7 CMTM8 CNKSR3 CNNM4 CNTF CNTN1 CNTNAP3 CNTRL COA1 COBL COG3 COG5 COG6 COL12A1 COL13A1 COL17A1 COL18A1 COL24A1 COL28A1 COL6A3 COLEC12 COMMD9 COPG2 COPS8 COQ2 CORO1C COTL1 CPEB2 CPEB3 CPOX CRABP2 CRACR2A CRADD CREBRF CREG2 CRHR1 CRIM1 CRLS1 CRPPA CRYGS CRYL1 CS CSRNP1 CST3 CTBP2 CTDSPL CTIF CTNNAL1 CTNNB1 CTNNBIP1 CTNND1 CTPS1 CTSB CTSV CTTNBP2 CTTNBP2NL CUBN CUEDC1 CUL2 CUL4B CUX1 CXADR CXCL3 CXCR2 CYB5R3 CYP19A1 CYP24A1 CYP3A7 CYP4F8 CYRIB CYSTM1 DAAM1 DAD1 DAGLA DAPK2 DARS1 DCAF6 DCP1B DCP2 DCPH1 DCTN4 DCTN6 DCUN1D5 DDAH1 DDB2 DDX1 DDX10 DDX60L DEK DENND2B DENND5B DERA DGKD DGKH DGKZ DHRS12 DHRS3 DHX32 DIAPH1 DIP2B DIPK1A DISC1 DKK1 DLGAP1 DMXL2 DNAH11 DNAH5 DNAH6 DNAJB1 DNAJB12 DNAJC13 DNAJC17 DNM3 DNMBP DNPEP DOCK1 DOCK10 DOCK8 DPH6 DPY19L1 DRC10 DRD1 DSE DST DTNA DUSP4 DUSP5 DUSP6 DYNLRB1 DYRK2 DYSF E2F7 ECT2L EDEM1 EDN1 EEA1 EEF1E1 EEF2K EEFSEC EEIG1 EFHC1 EFNA1 EFNA5 EFR3A EGFR EGLN1 EGLN3 EHD4 EHF EIF2AK1 EIF2B5 EIF4EBP1 ELF1 ELF3 ELF5 ELMO1 ELMOD1 ELOC ELOVL1 ELOVL6 ELOVL7 ELP3 EMB EML6 EMP1 EMP3 ENC1 ENKUR ENSA ENTREP2 EPG5 EPHA2 EPHA4 EPM2A EPN2 EPS8 ERAP1 ERC1 ERCC4 EREG ERI1 ERICH1 ERN1 ESYT2 ETNK2 ETV1 ETV6 EVA1C EXOC1 EXOC4 EXOC6 EXOC6B EXPH5 EXT1 EXTL3 F11R F2RL1 F5 FADD FAF1 FAHD2A FAM114A1 FAM168A FAM171A1 FAM184A FAM209A FAM20A FAM222B FAM241A FAM3C FAM43A FAM47E FAM81A FANK1 FAT1 FBLIM1 FBN1 FBXL13 FBXL2 FBXO42 FBXO7 FBXW11 FBXW8 FCHO2 FER FERMT2 FEZ2 FGF1 FGF19 FGFBP1 FHAD1 FHIP1A FHIP2A FHIT FHL2 FHOD3 FIG4 FIGNL1 FIP1L1 FJX1 FKBP1A FKBP5 FLACC1 FLNB FMN1 FN1 FNBP1 FNDC3B FOSL1 FOSL2 FOXJ3 FOXL1 FOXN3 FOXO1 FOXO3 FOXP2 FRA10AC1 FRK FRMD5 FRS2 FRYL FSAF1 FSTL1 FSTL4 FSTL5 FTO FUT8 GAB2 GALNT2 GALNT7 GARNL3 GAS6 GAS7 GASK1B GBE1 GBGT1 GCK GCNT3 GDA GDAP1 GEM GIPC2 GJC1 GLG1 GLIS3 GNA13 GNAI1 GNAL GNG12 GNG2 GNG7 GOLIM4 GORAB GPBP1 GPHN GPM6A GPR155 GPR157 GPR158 GPR37 GPR39 GPRC5A GRAMD2B GRB10 GREB1L GRHL1 GRIA4 GRID1 GRIK4 GRIN2B GRK3 GRK5 GRM5 GSE1 GSN GSPT1 GSR GTF2F2 GTF2IRD2B GULP1 HAPSTR1 HBG2 HBP1 HDAC4 HDAC7 HDAC9 HEATR6 HECW1 HERC3 HEY1 HHAT HIF1AN HIF3A HIVEP2 HIVEP3 HLA-C HLCS HMCN1 HMGA2 HMGB1 HMGXB3 HMOX1 HOXA3 HPCAL1 HPS1 HRH1 HS3ST1 HSD17B12 HSD17B3 HSH2D HSP90AA1 HSPA13 HSPH1 HTR1B HTR1D HUS1 HYI IBTK IER3 IER5 IFRD1 IFT27 IGF1R IGF2BP1 IGF2BP2 IGF2BP3 IGFL4 IGSF1 IL1A IL20RA IL31RA IMMP2L INCENP INO80C INPP4B INSIG2 INSR INTS12 INTS7 INTU IQCJ-SCHIP1 IQCN IQGAP1 IQGAP2 IQSEC2 IRAG1 IRF2BPL IRS1 ISM1 IST1 ITGA1 ITGA3 ITGA6 ITGB1 ITGB5 ITGB6 ITGB8 ITPKB ITPRIPL2 ITSN1 JAZF1 JCAD JHY JMJD1C JMY JUN KALRN KANSL1 KANSL1L KATNAL1 KCMF1 KCNAB1 KCNH3 KCNN3 KCNQ4 KCTD1 KCTD6 KDM4C KIAA0040 KIAA0513 KIAA0753 KIAA0825 KIAA1671 KICS2 KIF14 KIF15 KIF18A KIF1B KIF20B KIF27 KIFAP3 KITLG KLF2 KLF5 KLF6 KLHDC7A KLK5 KLRC3 KPNA1 KRABD4 KRT23 KRT32 KRT7 KRT8 KRT80 KRTAP2-3 KSR1 KSR2 LAMA3 LAMC1 LAPTM4B LARP1B LARP6 LAT2 LCA5 LCOR LDLR LDLRAD3 LEPROTL1 LETM2 LGALSL LIFR LIMA1 LIMK1 LIMS1 LIPA LMBR1 LMNA LONP2 LPCAT2 LPIN1 LPP LRBA LRP11 LRPAP1 LRRC20 LRRC37A3 LRRC69 LRRC8C LTBP2 LTBP3 LYPD6B LYPLAL1 LYRM1 LZTFL1 MACC1 MACF1 MAGI1 MAGI3 MALL MALT1 MAMDC2 MAML3 MAN1A1 MANBAL MAP2 MAP2K4 MAP3K14 MAP3K3 MAP4 MAP7 MAPK1IP1L MAPK8IP3 MAPKAP1 MARK1 MAST2 MB MB21D2 MBD2 MBNL1 MBNL2 MBP MCC MCCC2 MCF2L2 MCPH1 MCU MDFIC ME1 ME2 MEAK7 MECOM MED12L MED13L MED29 MEF2C MEIS2 MELTF MERTK MET METTL15 METTL21A MFAP3 MFHAS1 MFSD11 MGAT4C MGAT5 MGAT5B MGST1 MGST2 MICAL2 MID1 MKLN1 MKS1 MLF2 MLH1 MLIP MLPH MMD MMP20 MNAT1 MOK MOSMO MOSPD1 MPP7 MPRIP MPZL2 MPZL3 MRPL1 MRPL23 MRPL33 MRPS2 MRPS22 MRPS27 MRPS30 MRTFA MRTFB MSI2 MSRA MSRB3 MST1R MSX1 MSX2 MTAP MTERF1 MTFR1 MTHFD1L MTHFD2L MTMR3 MTUS1 MUC16 MUL1 MX2 MYBBP1A MYBL1 MYC MYEOV MYH15 MYH3 MYLIP MYO10 MYO18A MYO1B MYO1E MYO5B MYO9B MYOF N4BP1 NAALADL2 NABP1 NAMPT NAV1 NAV3 NBAS NCEH1 NCOA1 NCOA2 NDST1 NDUFAF2 NDUFAF6 NDUFS4 NDUFV2 NECTIN3 NECTIN4 NEDD4 NEDD4L NEK1 NEK6 NET1 NEUROD1 NFATC2 NFE2L2 NFIL3 NGEF NHLRC2 NHS NHSL1 NIBAN1 NIBAN2 NKX3-1 NLN NLRP1 NOL10 NOL6 NOS1AP NOTCH2 NPAS2 NPEPPS NPHP1 NPTN NPTXR NR3C1 NR4A2 NR5A2 NR6A1 NRF1 NRIP1 NRP1 NSMCE1 NSMCE2 NT5E NTSR1 NUAK1 NUBPL NUDCD1 NUP35 NWD1 NXN OCLN ODAD2 OLA1 OPA1 OPHN1 ORC2 OSBPL1A OSBPL3 OSBPL9 OSER1 OSR1 OTUD3 OXR1 P2RX4 P3H2 PACS1 PACSIN2 PADI2 PADI3 PAFAH1B1 PAG1 PALD1 PALLD PALM2AKAP2 PAM PANX1 PAQR8 PARD3 PARD6B PARG PARP1 PARP14 PARP9 PBRM1 PBX1 PBX3 PCCA PCDH7 PCED1A PCGF6 PCNX1 PCNX2 PCSK5 PCSK9 PDE11A PDE4B PDE4DIP PDE7B PDE8A PDGFB PDGFC PDHX PDIA5 PDLIM1 PDP1 PDSS2 PDZD2 PERP PFDN4 PFKP PGK1 PGM1 PGM2L1 PHACTR4 PHC2 PHF3 PHKA1 PHKB PHLDA1 PHLDA3 PHLDB2 PHLPP1 PI4K2A PI4K2B PIGL PIK3CB PIK3R1 PIP5KL1 PISD PITPNC1 PITPNM2 PITRM1 PKP2 PLA2G7 PLAU PLB1 PLCB1 PLCB4 PLCD1 PLCH1 PLCL2 PLCXD2 PLEC PLEK2 PLEKHA5 PLEKHA7 PLEKHG1 PLEKHG3 PLEKHG6 PLEKHH2 PLIN2 PLPP3 PLRG1 PLS1 PLSCR1 PMAIP1 PMEPA1 PODXL POLA2 POLK POU5F1B PPARD PPARG PPCDC PPFIA3 PPFIBP1 PPIP5K1 PPL PPM1B PPM1H PPP1R12B PPP1R1A PPP1R1C PPP1R42 PPP1R9A PPP2CB PPP2R5C PPP2R5E PPP3CA PPP3R1 PPT1 PPTC7 PRDM10 PRELID2 PREP PRICKLE1 PRKAA2 PRKACB PRKAG2 PRKCA PRKCE PRKCH PRNP PRORP PRR5 PRRC1 PRSS23 PRSS3 PRUNE2 PSAP PSD3 PSMB7 PSTPIP2 PTGER4 PTGR3 PTK2 PTP4A1 PTP4A2 PTPN1 PTPN14 PTPRB PTPRE PTPRG PTPRN2 PTPRR PWWP3B PXDN PXK PYGO1 QDPR RAB10 RAB11A RAB20 RAB31 RAB3B RABGAP1L RAC1 RAD23B RAD51B RAD54B RAI14 RALGAPA2 RALGDS RALGPS2 RANBP9 RAP1A RAP1B RAP1GAP2 RAP1GDS1 RAPGEF1 RAPGEF4 RAPH1 RARA RASA1 RASAL2 RASSF6 RB1CC1 RBBP8 RBFOX2 RBFOX3 RBM20 RBM27 RBMS3 RBPJ RC3H2 RCAN1 RDX REEP3 RELL1 RERE RFC3 RFFL RGS10 RGS17 RGS2 RGS20 RGS6 RGS9 RHOBTB1 RHOD RHPN2 RIC1 RIMS2 RIMS3 RIN2 RIN3 RNF11 RNF115 RNF138 RNF144A RNF149 RNF213 RNF216 RNF220 RNF43 ROCK1 ROR1 RP1L1 RPE65 RPL38 RPS19BP1 RPS6KA5 RPS6KC1 RPTOR RSPRY1 RSRC1 RTN4 RTTN RUBCN RUNX1 RUNX2 RYK S100A10 S100A11 S100A2 S100A4 SAE1 SAMD12 SAMD13 SAMD4A SAMD5 SAMD8 SAP30BP SATB2 SBF2 SCARA5 SCG2 SCMH1 SCN8A SCUBE1 SCYL3 SDCCAG8 SDR16C5 SECTM1 SEMA3C SEMA3E SEPTIN9 SERGEF SERINC5 SERPINA1 SERPINA3 SERPINB1 SERPINE2 SESTD1 SETD5 SFR1 SFSWAP SFXN5 SGIP1 SGMS1 SGMS2 SH3BP4 SH3KBP1 SH3RF1 SH3RF2 SH3TC2 SHANK2 SHB SHC3 SHH SHOC1 SHROOM3 SHTN1 SIK2 SIK3 SIPA1L2 SIPA1L3 SKAP2 SLC10A7 SLC13A4 SLC16A13 SLC1A2 SLC20A2 SLC22A23 SLC22A5 SLC24A4 SLC25A17 SLC25A25 SLC25A37 SLC25A40 SLC26A7 SLC27A6 SLC2A12 SLC2A13 SLC2A5 SLC35D2 SLC35D4 SLC35F2 SLC35F3 SLC35F6 SLC38A4 SLC38A9 SLC39A11 SLC43A2 SLC44A3 SLC4A1AP SLC60A2 SLC6A16 SLC6A6 SLC7A1 SLFN12 SLMAP SLX4 SMAD3 SMAD5 SMAD6 SMAD7 SMG6 SMIM12 SMOX SMS SMURF2 SMYD3 SNCA SNN SNRPE SNX11 SNX27 SNX29 SNX9 SOCS2 SOCS3 SOCS4 SOCS6 SOD2 SORBS1 SOX13 SOX7 SOX9 SPARCL1 SPATA13 SPATS2 SPATS2L SPECC1L SPIDR SPOP SPP2 SPRED2 SPRN SPTBN1 SPTSSB SRGAP2 SRGAP2B SRP19 SRP68 SRP72 SRPK2 SRSF1 ST3GAL3 ST6GALNAC2 ST6GALNAC3 ST6GALNAC5 ST7 ST8SIA6 STAMBPL1 STARD13 STARD5 STAT3 STAU2 STEAP4 STK24 STK3 STK33 STK39 STK4 STMN1 STN1 STON1-GTF2A1L STPG1 STPG2 STRN3 STT3B STX16 STX17 STX7 STXBP4 STXBP5L SUFU SUMO1 SUN1 SUSD1 SUSD2 SUSD4 SUSD6 SVIL SYBU SYCE1L SYN2 SYNE1 SYNE2 SYNJ2 SYNM SYT1 SYT12 SYT13 SYT2 SYTL2 SYTL3 TAB2 TADA2A TANC2 TANGO6 TAX1BP1 TBC1D19 TBC1D22B TBC1D23 TBC1D31 TBC1D4 TBC1D5 TBC1D9 TBCA TBCB TBL1XR1 TBX19 TBXAS1 TCF12 TCF7L2 TCHH TCHP TCN1 TCTN3 TEAD1 TES TFAM TFAP4 TFCP2 TFDP2 TGFA TGFB2 TGFBR2 THADA THBD THBS1 THOC3 THRB THSD4 TIAM1 TIAM2 TIMP2 TINAGL1 TJP1 TLK1 TLN2 TLR1 TM4SF18 TMC1 TMCC1 TMEM131 TMEM131L TMEM135 TMEM143 TMEM14B TMEM158 TMEM17 TMEM184A TMEM212 TMEM245 TMEM266 TMEM45B TMEM51 TMEM64 TMEM68 TMOD3 TMTC2 TMTC3 TNFAIP8 TNFRSF10A TNFRSF12A TNFRSF6B TNFSF18 TNIK TNRC6A TOM1L2 TOMM20 TOX TOX2 TPBG TPD52L1 TPRG1 TPT1 TRABD2A TRAF3 TRAF7 TRAK1 TRAPPC9 TRERF1 TRIB1 TRIB2 TRIM16 TRIM2 TRIM55 TRIO TRIOBP TRIP4 TRMT2B TRUB2 TSC22D1 TSC22D2 TSHZ1 TSNARE1 TSPAN14 TSPAN18 TSPAN2 TSPAN5 TSPAN9 TTBK2 TTC39C TTC7A TTC7B TTLL4 TTLL5 TUT4 TXNDC16 TXNL4B UACA UBAC2 UBAP1 UBE2E1 UBE2E2 UBE2E3 UBE2H UBE2O UBE3D UBR2 UBTD1 UBXN7 UCHL5 UHMK1 ULK2 UNC5CL UPK2 UQCC1 USP3 USP33 USP46 USP47 USP54 USP6NL UTRN UTS2B VANGL1 VAV2 VCL VEZF1 VGLL4 VMP1 VPS13D VPS37B VRK2 VTA1 VTI1A VWA8 VXN WBP4 WDFY2 WDFY3 WDPCP WDR20 WDR25 WDR35 WDR62 WDR70 WDR75 WFDC3 WFS1 WHAMM WIPF2 WNT16 WNT9A WSB1 WSB2 WWC1 WWTR1 XAF1 XPNPEP1 XRCC4 YAE1 YAP1 YEATS4 YIF1B YJU2B YPEL2 YTHDF3 YWHAQ YWHAZ ZBBX ZBED11 ZBED2 ZBTB10 ZBTB20 ZBTB33 ZC3H11D ZC3HC1 ZCCHC14 ZCCHC2 ZCCHC7 ZDHHC14 ZDHHC20 ZDHHC3 ZFAND3 ZFHX3 ZFP36L1 ZFYVE28 ZHX2 ZMYND8 ZNF280D ZNF281 ZNF34 ZNF395 ZNF398 ZNF407 ZNF438 ZNF462 ZNF469 ZNF507 ZNF518B ZNF561 ZNF565 ZNF608 ZNF609 ZNF618 ZNF648 ZNF655 ZNF704 ZNF782 ZNG1F ZNHIT6 ZNRF3 ZRANB3 ZSWIM6 ZW10

Column: NIHMS831184-supplement-1.xlsx-6_TCGA_Top_500-nonhyp_human_ortholog
Genes (26): ACMSD ANK2 CNKSR3 CRYL1 DMKN EDNRB FREM2 GPHN IDH2 KDM5B KRT82 MUC17 MYBPH MYO16 NLRP5 NOTCH3 OSBPL6 PRDM2 PTPRS RYR3 SDK1 SFMBT2 TCOF1 TMEM132B TTN TULP2

Column: NIHMS831184-supplement-1.xlsx-6_TCGA_Top_500-hyp_human_ortholog
Genes (16): ANK2 ANK3 BLTP3B CASP8 CHST10 CYLC2 DNAH2 IQGAP1 LCP1 MAP7 MLX MYH11 NOTCH3 PLEKHH2 SDK1 SFI1

Column: NIHMS831184-supplement-1.xlsx-7_TCGA-_Exons_splice_regions-nonhyp_human_ortholog
Genes (6): CNKSR3 GPHN KRT82 NLRP5 PRDM2 PTPRS
